Source: Rummagene, which extracts columns of genes from supplementary tables. Genes are given as human symbols even where the study used another organism, and not in the table's order.

Genes (24): GPAM, ALDH7A1, ACLY, HK1, ACAT1, SCD, CEPT1, ELOVL6, FAS, ACOX1, PPARA, APOB, ENO1, MMP12, PLIN2, NR1H3, DGAT2, PDHA1, SLC2A2, ACAD11, LIPC, ACSL1, HK2, GAPDH
Column: fphys-14-1142398.pdf-8-Unnamed_0; Table1.DOCX-0-Gene_Symbol; fphys-14-1142398.nxml--Unnamed_0
Caption: Click here for additional data file

Paper: PMC10233139
